Gene lists read by software from the paper's tables and supplementary files (Rummagene). Names were converted to human gene symbols, whatever the organism studied; row order is not kept.

Genes (145): SIK3 IL18 CADM1 DDI1 C11orf65 MMP8 ARHGAP20 SIDT2 CUL5 C11orf71 C11orf52 DIXDC1 POU2AF2 ANKK1 MMP13 DLEU7 FNDC3A YAP1 ZW10 RNF214 ANGPTL5 MMP10 ITM2B ZBTB16 FDXACB1 SETDB2 HTR3A PHF11 ACAT1 RCBTB2 GUCY1A2 SLN CARD18 MMP12 SERPINE3 INTS6 DYNC2H1 PIH1D2 EXPH5 TMPRSS5 UTP14C PRAME DRD2 APOA4 MMP7 CASP1 KBTBD3 TRIM13 RAB39A BACE1 CEP126 FAM124A SDHD TRPC6 CASP12 NXPE2 LAYN DSCAML1 ARHGAP42 NXPE1 NKAPD1 NXPE4 APOA1 DHRS12 ZNF280B ATP7B TAGLN CFAP68 HSPB2 PAFAH1B2 PPP2R1B NEK3 ALG9 HTR3B CCDC70 CDADC1 POU2AF3 CARD16 SLC35F2 DLAT MMP3 BIRC2 BTG4 TEX12 RCBTB1 NEK5 ARL11 MMP20 KPNA3 CLDN25 NCAM1 ZPR1 REXO2 TMEM272 CRYAB ALG11 MMP1 SIK2 PLET1 C11orf87 PGR MSANTD4 BIRC3 USP28 TIMM8B ELMOD1 ZNF280A CWF19L2 KCNRG DDX10 NNMT AASDHPPT TTC12 POU2AF1 CASP4 CFAP300 BCO2 MMP27 PTS BUD13 APOC3 WDFY2 PCSK7 DCUN1D5 CEP164 MLNR CAB39L NPAT RDX HOATZ CASP5 ZC3H12C GRIA4 CYSLTR2 FDX1 RBM7 EBPL POGLUT3 ATM APOA5 ALKBH8 SPRYD7 RNASEH2B TMEM123 PDGFD
Column: pone.0105382.s007.doc-0-Gene
Caption: **Table S5**  Genes significantly deleted in the CLL/SLL cases (FDR p-value<0.05). (DOC)  Click here for additional data file

Paper: PMC4136881
